Paper: PMC3435504 (part 4 of 5)
Gene lists read by software from the paper's tables and supplementary files (Rummagene). Names were converted to human gene symbols, whatever the organism studied; row order is not kept.

Column: msb201237-s2.xls-Supp_Table_4b-miR-140
Caption: Supplementary TablesSupplementary Tables 1–4, 6
Genes (78): EFNB1 CREB5 WIPF1 NAV3 ZBED4 BACH1 CSK TMEM260 TAB2 BNC2 TNFRSF12A BTG1 CUL4B BAZ2B RPS6KB1 ZEB2 KATNBL1 PFN1 CHD8 LMAN1 BCL9 ADAMTS5 JAG1 ABCC4 DPP4 AFF2 SLC38A2 GYS1 CEBPA NUTF2 MAP3K8 CSNK1G3 CHD4 ACTN4 HNRNPA2B1 IGFBP5 ADAM9 HNRNPH3 ARID1A USP34 ZNF654 TAF5 SIRAL2 SOX4 MED13 SLC25A13 SPRY1 DSCAM MBNL1 SLF2 CUL3 STAG1 MGAT1 ZNF148 ZBTB10 SNX2 PDGFRA ATF3 FAT4 ZIC1 DYNC1LI2 FAM120A YES1 PFKFB3 DTNA OGT CALD1 RRP15 RNF19A EYA2 NKIRAS2 PPP1CC VEGFA DDX3X FAT1 MEX3C FZD5 VAMP3

Column: msb201237-s2.xls-Supp_Table_4b-miR-25
Caption: Supplementary TablesSupplementary Tables 1–4, 6
Genes (177): SPTBN4 BLTP1 PIK3R3 NFAT5 CBFA2T3 MAP1B SNN TEF UGP2 ABCG4 PDZD2 UPF2 SSBP3 CEND1 SORL1 TPCN1 TECPR2 PCDH9 ZCCHC2 HERC2 BCL11A MACIR NECAP1 G3BP2 LIMCH1 SPHK2 ULK1 HCN2 DCAF6 SLC6A1 PPP1R9A GATA2 VAMP2 SEC24C TSC1 PTPRO RGS3 SLC12A5 MYCBP2 MAFK RNF44 PAX9 NPTX1 DCAF8 LRRC20 SLC25A36 CAMKK2 UBE2Z MYO5A SH3PXD2A CDKN1C ZFPM2 MARF1 NPTN ERC2 SMAD7 ADCY3 KCND2 GPBP1L1 CDH10 PDS5B KLHL3 PIP5K1C ZFYVE21 KCNK10 SYNJ1 INSIG1 WWP2 PHLPP2 NEFM PEAK1 HECW1 GRIA1 NSMF GRAMD1B WASL ADGRB3 MYT1L SLC9A1 PCDH11X SNAP91 PRKAB2 NEFL BCL2L11 P2RY13 NCOA1 TULP4 TMCC1 ARHGEF17 DLGAP2 ATRX SRPK2 GOLGA3 ELOVL4 PRKAR2B ADAM23 CPEB1 SOBP STK39 BCL11B PTPRK KCNJ3 MMD WWC1 PITPNA GRM7 MBOAT2 ZBTB18 ZNF385D B3GALT2 OAZ3 LDLRAD4 DCX CALM3 TRAF3 RBFOX2 MYLIP RPS6KA4 LGALSL CLIP4 JOSD1 EBAG9 PTPRD WDFY3 SLC17A6 FMR1 GRIA3 FBXW7 CHRM2 SCN3A TMEM184B DYNLT3 LONRF3 PDXDC1 SYN2 NEFH CEP41 ZNF804A RIMBP2 SYNDIG1 MOAP1 TACC2 MAP2K4 NOMO2 ADD2 CDC42 NLK MARK1 PIP4K2C C21orf91 FBXO28 MGLL RAD21 LUZP1 CHGA BSN ITPR1 FHL2 S1PR1 CIT PANK3 RGL1 TTC9 SLC7A6 PRKCE CLDN11 CNNM4 NSF PLEKHB2 PLEKHA1 CDK16 ATXN3 NSG1 PER2 CTNNBIP1 KLHL18 TRIM36

Column: msb201237-s2.xls-Supp_Table_4b-miR-29
Caption: Supplementary TablesSupplementary Tables 1–4, 6
Genes (232): BTG2 SOX12 COL5A1 AHR RFX7 CSGALNACT2 TMED9 ZBTB10 RNF138 CCNT2 PTEN CANX TGFB3 RND3 TRIB2 MAFB SP1 AMMECR1 SNX4 STAG2 PROSER1 NLGN3 ABL1 ENAH COL4A2 GMFB CREB5 STX17 VASH2 FSTL1 ATP7A ZMIZ1 TSPAN14 IL1RAP SPRY4 NREP EHD2 CALU PCDHA2 GARRE1 TMEM255A PHC1 DOLPP1 UBTF PCDHA10 COL4A5 ADAMTS9 NASP DYNLT1 ELN COL3A1 DENND1B TAF5 SPARC ZNF282 ABHD4 SMARCC1 PLAG1 C5orf15 PRR3 TRAFD1 PCDHA6 TCF4 EPHB3 TDG CNR1 POGLUT2 KIRREL1 MFAP2 MACROH2A1 EML5 CBX1 MAZ PHF21A SLC16A1 SCML1 COL4A1 FRMD4A ZBTB5 CCND2 DPP4 ADAM19 CAPN7 COL15A1 MFAP3 ELF2 CENPB AGO1 MARK3 EIF3J CTNND1 SETD5 REV3L AKAP13 ETV6 NAV3 HDGF AFF4 MYBL2 RNF19A TSPAN4 COL6A3 PXDN RRAS2 BLMH ELL2 ENTPD7 HELZ JPT1 CCNL2 KLF12 VEGFA CNOT6 PDGFRB GOLGA7 CHFR GPX7 TRIM9 ZFYVE26 TNFRSF1A ZNF532 COL1A2 NAA40 TSPAN9 PCDH17 DNMT3A HSPG2 OXTR HS3ST3B1 LPL YBX3 ERLIN2 PPM1D EN1 PGAP1 KCTD3 GNG12 EML4 DDX3X IFI30 NFIB PPIC LAMC1 NID2 FOS HNRNPF SPAST KLHL25 MCL1 KMT5B TUBB2B SPRY1 CHSY1 USP34 RHOBTB1 CHIC2 LARP4 LIF SFPQ ITGA6 ANKRD49 MAP4K4 FERMT2 ZFP36 VCL GAB1 CLCN5 PRKG1 OTUD4 RCOR1 ZFX ONECUT2 BACH2 KDM5B SH3GLB1 NCOA3 NEBL SVIL SERPINH1 MBTD1 DCAF7 ABCE1 ZHX3 SMS CELF2 SLC31A1 MAT2A HNRNPUL1 COL16A1 TNRC6B CA3 RALA PMP22 CDCA4 TET3 ZFP36L1 CPEB3 NFIX PCDHA5 NKIRAS2 DAG1 PCDHA3 NKAPD1 EIF4E2 CAV2 HTR7 MLF1 PSME4 FOXO3 WDR26 KPNA4 ADAM12 MMP2 COL5A2 ROBO1 KCTD5 COL1A1 FBN1 COL5A3 EMP1 PDGFC TRAF4 ZNF609 NECTIN1 SETDB1 PAN2 NAV2 AQP4 MSTN HBEGF ATAD2B PTP4A1

Column: msb201237-s2.xls-Supp_Table_4b-CEBP
Caption: Supplementary TablesSupplementary Tables 1–4, 6
Genes (117): ZNF573 SAXO6 TMT1A LAMP2 ARAP3 FKTN PRR11 ETAA1 BUB1B NT5DC2 HOXA10 SYNPO ETV5 FST TTC31 CDC14B RPN1 BICD1 OAS1 HS2ST1 CUL4A PSMC3IP ZFP36L2 NUP98 HSPBAP1 MYB RCN1 ILF2 RAB20 LPAR6 LIPG PRMT1 BARD1 RSRP1 RPL14 CENPU RBM42 PPM1J E2F8 FRYL NFIB DAPK3 MCL1 VGLL4 LPP SOX2 TOM1L1 EPS8 GADD45B SEC61A1 BPGM PLOD2 BACE2 BMPR1A NDE1 ZNF180 RUVBL2 PFN1 UBE2E1 GNG12 QTRT2 SNAI2 XKR8 PRMT3 MAP2K3 VEZF1 OSMR SP1 TRIB2 MAP4 PLIN3 MINDY1 SOWAHC JADE1 TMUB2 PALS1 SLC16A1 NNMT ALG12 NOL11 CLPX HK2 ITGA5 NUMB HOXC10 SRGN SSR1 DDIT3 TRIP10 CCNJL CRELD2 NOC3L TNRC6B CDK2AP1 MEPCE RPL29 ABT1 STAT5A PHF21A JADE2 MMP2 ARL4C CHST11 IFIT2 PDSS1 MRPS14 GYS1 SOX9 MIPEP PLCG1 HOXA5 CLIP2 RPL11 JMJD6 ANXA1 IFNAR2 AFG2B

Column: msb201237-s2.xls-Supp_Table_4b-miR-326
Caption: Supplementary TablesSupplementary Tables 1–4, 6
Genes (70): PALM VLDLR KIAA0513 ASIC1 CACNB1 PIP4K2C DYNLL1 NRXN1 RBFOX2 DLG3 PHLPP2 AKT3 SH3BGR COPS7A BCL11B SAMD4B PAX8 PPM1E CLSTN1 TFAP4 NALF2 SPOCK1 ARPP21 FAM53C NLK KLHL9 TNK2 BTBD3 VPS39 SLC8A2 PCDH9 RAP2A EGR4 CIT GPR19 ELK1 NCALD MAPK1 BCL2L1 DTX4 SNCB UBE2O PPP3CB SLC25A23 PI4K2A SRPRA PKIA GPI ERBB4 ADGRL1 GABBR2 EPB41L1 PPP1R12B CBX7 DLGAP2 RUNDC3B NR6A1 HMGCR CELSR3 PLXNA2 FAIM2 CLCN4 GGA3 LARP1 GABRB3 ATP2B2 RCAN2 FOSB GPRC5B YBX2

Column: msb201237-s2.xls-Supp_Table_4b-MYCMAX
Caption: Supplementary TablesSupplementary Tables 1–4, 6
Genes (384): ZNF593 UBR5 RAD9A KPNA3 EN2 WIPI1 NME2 MVP PODXL SCRIB CTSA ITGA6 UCKL1 MTHFD1 ABCA1 EN1 CDK2 GANAB NUCB2 VASP LAMP1 SOAT1 DVL2 EFEMP2 ABCC4 AGO2 FKBP10 WEE1 G0S2 MTCH2 SHLD2 CHST12 MAPRE1 FNDC3A CTSB GBE1 DDX39A LAP3 LUC7L3 HMGN4 TIMM8B METTL3 TCN2 OSGEP YBX3 AATF TSPAN4 EEF1D CD164 WDR26 ACTMAP ADSL SREK1 PUS7 TMEM51 ISG20 MRPL15 RAP2C QKI HNRNPF BATF3 UNG RAB31 XBP1 NRBF2 HNRNPUL1 PDLIM2 SP100 FBL PABPC1 HES1 HSP90B1 SETD6 GALNS TNFRSF21 KLF6 ARMCX6 BAX HMGN2 MCM2 GLA COPZ1 BTF3 ATP6V0E1 GOLIM4 STX6 MAX NUBP1 HOXA1 CHD9 ABHD2 MED13 PEPD CUL4A ITPA LDHA TEX10 SSR3 BFAR GAA FLVCR2 PLK1 PTBP1 REXO2 DESI2 PHB1 FAM174C E2F5 HSPBAP1 SDC1 NOL8 SSR1 GNL3 PPP1R14B SH2B3 EIF4G1 NFIB PKN1 SLC25A13 RCBTB1 KDM3A P3H2 NOC3L GNG12 PAK1IP1 TMED1 LSM14A MCM7 SOD2 DOLK SEC24A ALG3 RXYLT1 MAP3K8 RBBP4 HMOX1 BCL6 IKBKB TNFAIP3 P3H4 FDXR KIF20A PHF20 ETV1 FBXO5 PLIN3 SHMT2 PNO1 IFT81 NME4 BCAT1 MEX3C HPS5 CNIH1 HEXA DDX31 XPOT CDCA4 GALNT2 TIMELESS EIF4A3 SLC39A14 KHSRP RAB7A AGBL5 DAZAP1 TGFB2 QTRT2 NIP7 TCIRG1 HEATR1 KLF12 EIF4A1 ATG14 GNL2 ANP32B RAI14 MGA DPH2 TBL1X RASSF2 ESRRA HNRNPA1 TXLNA EIF3J SATB2 TM9SF4 THADA MYL12A METTL1 HACL2 GNS ZNF84 MED13L SOCS2 ZNF146 SRBD1 AMDHD2 PGAP6 UBE2C ESF1 KPNA4 HOXA5 NXT2 IPO4 CEP83 NT5DC2 SLC26A2 SMNDC1 STAT3 FOXM1 CDKN2C BUD31 ALDH3A2 PDIA5 SETDB1 YTHDF1 CCDC47 ZFYVE26 ALDH18A1 CAST ATF1 G6PC3 SLC39A1 GNB2 RPP40 MED28 CENPF SLC2A4RG AGPAT5 LAPTM4B DUSP1 ABL1 ZBTB10 CD320 FOXO3 CCNB1 SLC39A6 WASHC4 QTRT1 ADAM10 DAD1 TOPORS TAF12 CORO1C TMEM248 IFI30 RFC4 IMPA2 STEAP3 URI1 UGDH ERF ZIC1 NECAP2 ROBO1 HILPDA SEC61G AIMP2 IGF2BP3 CBFB POLD1 NOTCH1 HMBS CAPN7 TRIP6 RAB29 UBTD1 DNAAF5 SNX5 ATIC ID2 DUSP5 KLF9 CASP8 EIF4E EIF4EBP1 HTRA1 FKBP9 FBXO17 MED20 ATRAID RRAGC LMNB1 ITGA2 AFF4 TAGLN2 HIF1A ENTR1 NFIC MEX3D SLC33A1 EIF3B GUSB INTS6 RSAD1 POU3F2 DRC9 MYDGF POLE3 DCTN4 CHSY1 MAFF PFKFB3 FKBP5 UBE2L6 BMI1 GMPPA NAT10 SDF4 STAB1 XYLT2 ITGB2 IGF2R AIDA SLC22A4 S100A6 WDR43 NOP10 BHLHE40 BPTF CDV3 JADE1 RPS2 FAH GADD45B RALGDS PDCD6IP PLP2 CD63 CAD EIF3A DPYSL3 MSH6 AEBP1 PKN2 GPRC5A HDHD5 ZFP36L2 DDX5 NECTIN2 PDIA4 SLC61A1 GSDME ARL4A ERP29 DBI TRPS1 HOXB7 NEMP1 WSB1 RPA1 NAGLU CANX CENPU EEF1AKMT3 RCAN1 NUP153 SLC6A9 POLD2 PCGF2 TMED10 CDK4 CLN3 APEX1 APRT MKLN1 EGFR SOX12 IVNS1ABP TOP1 PTEN PITPNC1 SERF2 ACLY FJX1 LONP1 ZZZ3 CENPM KHDRBS1 CYP20A1 ZBTB1 PUM3 U2AF1

Column: msb201237-s2.xls-Supp_Table_4b-MYBL2
Caption: Supplementary TablesSupplementary Tables 1–4, 6
Genes (494): SMAD4 GALNT2 RECQL NONO LAMA5 CANX DUSP6 ROCK1 FAT1 PPM1G ZMPSTE24 PTTG1IP TMEM248 MFAP2 COPZ2 HIP1 PLCG1 MYH9 HMGB2 SDF4 ATRAID GLT8D1 MCM5 POLE3 TMEM267 SYPL1 ITPA FANCI ACTN1 TPR DAB2 CASP7 QTRT2 TNC ACLY PABPC1 HERC5 DHFR GAS1 NFIC CHST12 RETSAT CKS1B NUCLEOLIN SF3A2 SHMT2 EZH2 ZNF177 PSRC1 MCM7 ZNF211 TXNDC5 ZNF217 PLAU RB1 METRN TRIM28 POLR3E RAI14 YBX1 NID1 KRIT1 SPTSSA SOWAHC LYSET CEP55 RPL18A ASF1B MTHFD2 AURKA AGPAT5 SMC4 PCBP2 ADAM12 ENTR1 FZD7 NUP155 IQGAP2 PTTG1 WDR45B IFT81 ZFP36L2 NSD2 ZFP36 GBE1 ZNF264 CDCA4 CMTM6 PCDHGC3 ODR4 MYC BACE2 ATM TMEM45A PLIN3 UPF3A POLD3 CNN3 DPP3 CDK4 ZNF20 LTBP1 EDEM2 TGIF1 NCK1 CKS2 DLG1 PTX3 PSMC3IP PBX3 PDE4B RFC4 ILK FOXM1 SNAPC1 KLF9 TMEM115 GSPT1 PAGR1 CD164 SLC25A13 CD320 MUS81 EIF4EBP1 CKLF ACP6 SSR2 PLP2 KTN1 MSX1 ZIC1 CASP8 HEG1 CARHSP1 SERPINB6 TMED7 MEX3C TMCO1 SHLD2 LSM14A FKBP5 SYNCRIP CNIH1 IFI30 PSME4 CENPU KIF23 RSRP1 MEMO1 SLC25A15 HILPDA MED1 LRRC59 NGLY1 PDIA6 TACC3 RBM47 CCT6A SOX9 APH1A CBX3 ZHX2 MKNK2 SNX1 OXSR1 SNRPG PCLAF NUP42 ITGB2 WDR12 RUVBL2 ETV5 JUN TOP2A PPM1J BTG3 TTI2 PAXBP1 ANP32B KCTD9 SNX7 EIF2AK3 MYO6 CDKN2C GGH HNRNPUL1 AEBP1 LGALS3BP TMEM87A MLH1 NCAPD3 UROD DNASE2 IFIT3 HMGN1 JAM2 GUSB TNPO3 LSM7 HNRNPA1 CHD9 OXSM YIF1A TRIM24 TMX1 CAPRIN1 HMG20B NDC80 HAT1 NMI P3H4 ARFGAP1 SPRY4 SERF2 KNTC1 IDH1 RALY CNOT2 NPAS3 MT2A MBD3 POLG2 ARFGAP3 AGO4 NUP62 CD82 ZMYM1 JADE1 VEGFA TNPO1 ETV1 TRMT13 SOX12 MKS1 CBFB FUS G3BP1 MTMR11 SETD2 PKN2 NUP37 PLEKHF2 HES1 ZSCAN9 BIRC5 STIL NCAPG ERI2 CEBPG GCC1 NUP85 PTBP1 WEE1 PBK ZNF45 DNAJB1 PPP1R14B STAM2 SLC75A1 LOXL1 KPNA4 TMEM123 SSR1 EIF3B ORAI3 RAB20 AUP1 DBI TMEM97 MAPRE1 PRR11 AAAS GMNN SPG11 FAM111A CCDC102B SUCO RIC8B ZNF24 ZBTB10 ODC1 TROAP ABCA1 GANAB CA2 RUVBL1 HSPB1 POT1 ID1 SETD5 EEF1AKMT3 FADD NECAP2 HNRNPL CYP20A1 CCDC47 AP3B1 RPGR MDK ELK3 RNPEP ZNF652 MARCKS CDKN1A TSEN34 ING1 ATF3 HPS5 CTNNAL1 ITSN1 EIF4E MYD88 FKBP14 LAMB2 NRP1 GRN IER5 RAP1B CCNB1 RSBN1 HNRNPH1 PHACTR4 LAPTM4B PCMTD2 CHIC2 FAS GNG12 CDH2 RASSF1 DAP ATF5 FOS ZNF432 SFMBT1 BUD31 RNF138 ORC2 IRS2 TYMS TMEM131 RACGAP1 ZNF207 NT5DC2 SOAT1 ZNF426 ZYX RUFY1 GINS2 RCOR1 ASPM NAGA BTG1 PDGFRA RFXANK FJX1 HOXC6 NFIL3 GOLPH3 CEP192 TMEM158 DCAF7 OGFOD3 GYS1 CTDSP1 KHDRBS1 CITED1 IGFBP7 SPRY2 RCAN1 CCNB2 ANKRD10 AGO1 ZNF22 HSPA5 RNASE4 TAGLN2 TNRC6B ARSJ CEP112 ANXA4 MCC DNMBP ZEB1 CAD TBL1XR1 ITGA6 ACKR3 SRSF11 ALG9 GJC1 H1-2 GNAI3 CLCC1 P4HA1 DNAJC1 ERCC8 KCTD3 SLC4A2 CSPG4 TIGAR RRM2 SRSF1 HNRNPA2B1 PMEPA1 EHD4 LYN VEZF1 SINHCAF TRIO MACF1 KPNA3 CALCOCO2 PXDC1 VIM MELK QSOX1 RAB8A CDK5RAP3 ORMDL2 TMBIM1 AGBL5 ARL4A RHBDF1 STT3A CDC20 SERTAD2 DDX39A SERPINH1 IPO4 PRPF31 HIBCH MGAT4B MYO1C RPL36 BBS10 STXBP3 CDCA3 GRB10 MCUB DEK PLCE1 IGFBP3 C1GALT1C1 RPN1 INTS12 MEPCE ACTG1 NEMP1 MCL1 ANG RNF114 KPNB1 IFT52 PPIB PHC2 CDC34 MGAT2 SNRPC MICALL2 QTRT1 UBE2S PHC1 NUCB2 MYCBP LIFR UBE2C WWTR1 NCAPD2 TRAFD1 EGFR SMARCD2 HMBS MYDGF ZNF227 IGSF3 PRPF40A ARHGAP19 SPAG5 RAD9A ETHE1 FANCE HRH1 FKBP10 DPY19L1 TIMP2 STAG1 MNS1 NCSTN TPRKB RFC2 FOXN3 MSL2 AGO2 HOXA5

Column: msb201237-s2.xls-Supp_Table_4b-miR-654
Caption: Supplementary TablesSupplementary Tables 1–4, 6
Genes (39): HOXB6 PDE4DIP SPOCK2 CBX7 KIAA0930 L1CAM CALM3 SYBU KCNMA1 WNT11 NRGN PALM VDAC2 CIT DNAJA4 CHD3 HCFC1 MNT ATG2A MLF2 JAG2 MPP2 UBE2M CNTFR GRK2 PTPRA CLIP3 YWHAH ZER1 PLD3 KIF21B DCX AMPH GRIN1 RTN3 ZNF362 GABRA4 BCL7A DGKB

Column: msb201237-s2.xls-Supp_Table_4c-GABP
Caption: Supplementary TablesSupplementary Tables 1–4, 6
Genes (692): NUP43 OXA1L GCN1 UCKL1 ARHGEF1 GATAD2A ATP8B1 BMAL2 ZBTB10 TOM1L1 GID8 TM9SF3 CFAP298 OLFML2B GMPPA PLOD3 PLXND1 CDK5RAP3 RASSF1 BPNT2 POLR2H CHUK IL17RA IFITM2 FAH RBCK1 DCLRE1C CHST3 RPS19 CAP1 TXLNA GDI2 ITPRID2 PIMREG CTSD CDYL SPHK1 RAP2C ZDHHC6 PLAUR ZNF468 NDRG1 TEAD1 RER1 CASP8 EIF2AK3 RPL29 TARS1 TGS1 FAM114A2 AKT1 TMC6 RFC4 ANP32B CORO1C CIAO2B GALNS CHSY1 DERL1 SVIL SCAMP2 MCM2 DLGAP5 ORAI3 TSEN34 BMP2K IRAK1 FTL TYMS KCTD9 ZSCAN9 TEAD4 TAGLN2 G6PD KARS1 PIGF PFDN5 LMF2 ABCA1 CARHSP1 RFWD3 XRCC5 HNRNPA1 HMGB2 SREK1 NEK7 RPS25 ADAM10 MYCBP ELP5 SPAG4 OAS3 VASH2 ERH WDR26 PTTG1IP RUVBL1 DOK1 GIT2 EOGT MSH6 PTPN12 PFN1 NAGK SAR1B WRNIP1 PHLDA2 TWIST1 COL18A1 RBPMS KATNA1 GOLT1B NTAN1 ETV1 PIGC NIPBL SMARCD2 MAVS LRRFIP1 NCBP2 BANP SELL MKLN1 DAPK3 LAP3 EGR2 DDOST PTPRG ACADVL HES1 MET TSPAN9 EFEMP2 RHOQ UGGT2 GATAD1 IKBKB HOXA10 HEBP2 RBBP4 SLC25A24 ATF4 TGFB1 LTBR SEC23IP KCTD12 ATAD2B SSR4 GADD45B CSNK1D TDP1 KCTD5 DDIT3 ZNF672 PBX3 HMGN4 WDR73 DNAAF5 FOXN2 CRK ELF2 TMED9 FZD7 MED13 CD68 CEP57 CTDNEP1 TOP2A CEPT1 CANX CDC45 CD63 SOWAHC UBE2V1 SDC1 GSPT1 FZD2 IFITM3 P3H4 DENND3 ATAD2 YAP1 HEG1 SPC25 VGLL4 ZNF274 SHOX2 SAXO6 HSP90B1 MOCOS DPM2 DPM1 DDX5 MT1X SP3 PPP1CA SIPA1 SLC38A10 AIDA HMBS ZC3HAV1 FBXW2 NUP54 SNRPD3 GPC4 ASF1B ARC TYK2 HAUS6 IDH1 RFC5 FLI1 NOD2 CCND1 TMEM87A ADAMTS5 ETHE1 SMC6 BUD31 CUL4A PCNP TAX1BP3 CAPN5 HERPUD1 HSPE1 SEC61A1 MAML1 PLGRKT PPP2R1B THBS1 HOMER3 ZZZ3 AP3B1 PPP1R14B PKM RFNG RCAN1 TRADD HGSNAT ICMT PAPOLA MRM2 ARHGAP1 ING1 AXIN1 ACAD10 ALG3 EVC P3H1 SEC23A SMAD2 MAPKAP1 LIPA NFKBIE JADE2 SCNM1 APOBEC3B CCNJ DDX19B TRIP13 SPOUT1 DDX21 CDKN1A SOX12 SLC35E1 CMTM6 NUDT21 EMC6 GSDMD FKBP1A UBA2 ZNF557 ZNF45 MLPH KLF10 CPT2 IPO4 P4HA2 YY1 RRM1 CHPF TCTN1 MYBL1 FKBP10 TMEM33 BTF3 NOC3L HOXC6 SEC61G GLCE PEX13 NANS DHRS3 COA4 CYREN SNRNP200 BST2 MYO1C PUM3 ABCD4 MTR NUP50 MINDY1 MRGBP EEF1B2 TMED3 PHACTR4 TRIM21 DCTN5 STT3A SERPINH1 S100A10 PLXNB2 PLAG1 PPAN RFC2 ESPL1 ANK1 STN1 PFKFB3 TMBIM6 PAWR KIF18B LAS1L MYLK BZW1 BMPR1A RPL36 NCAPH TES LPP EGR1 ZFP36 PSMB10 PARP3 TMEM39A SGPL1 MLH1 PARPBP IGFBP3 DAZAP2 NOL11 SMC4 DIP2A JUNB CAPRIN1 MAP4 FANCI HMGA1 IER2 GPC1 ELK3 FAM111A KDELR3 CCNG1 PMM2 MELK TRIM38 SPG21 MOSPD3 HNRNPAB RCC1L ZNF611 SLF2 MAPK1IP1L TNFRSF12A SETD5 CDK2 SZRD1 MACF1 SSBP1 OXLD1 SEC11A SLC35D2 JAG1 RALA STAG2 LSM1 MCM7 MICAL1 RPS5 PSME2 MAP3K7 MYH9 DNAJC2 ARID5A NES UBE2E1 GNA12 ZNHIT1 GNAI2 RDX MED13L HMGCL WDR1 PODXL TNPO3 DNPEP PLAAT4 RBM28 MYL12A PDCL ELOVL1 VEZF1 EML3 PPP4R1 TRAM2 TPT1 BHLHE41 MDK NAV2 LAMB1 STAT1 TPP1 CNOT2 FLII LRRC42 YTHDF1 CHST11 ETAA1 DNAJC3 PTPN18 FBXL12 TRIB3 NIP7 ARF4 MFN1 CDC7 C1RL NMI HAUS3 SDF4 IL13RA1 CALU EAF2 PTPN6 DCPH1 CTSO TAF1A GTF2A2 AUP1 RPS21 PKN2 HYAL2 PGAP6 KNTC1 ACO1 APOL6 NFKB1 VANGL1 MGAT1 YBX3 AHCTF1 MBD4 CALHM2 MFSD1 IGF2R KIF14 WDR3 ZXDC CKS2 TMA16 ZNF394 DBR1 IMPA2 TLK1 AATF TMEM248 ELOA MLEC LGALS1 TRMT5 STIL SPAG5 ZNF528 M6PR INTS13 SKIC8 SPRY4 SLC52A2 WDR55 RPS10 EIF2B1 SLC38A6 GCA MSX1 PCGF2 CCN1 APRT CYB5R4 POLR2F JPT1 LSM14A CAAP1 ZNF518A MRPL17 SLC25A15 DDX56 RPL10 RNF138 EIF4E2 GRB10 DKC1 RNF4 MFAP3 ADSL UBE2L6 MICALL2 RND2 CCNL1 EDEM2 S100A2 MED17 VAT1 TRIP6 HOXC10 GTF2H3 NFE2L3 EPHA2 MEMO1 NAB1 NECTIN2 ELOVL6 PTTG1 DNAJC1 THG1L TNIP2 TMEM208 CSRP2 ACADM SERPINB6 F2RL1 SEC13 SNAP23 GANAB SOX13 SUMO2 COL1A1 CHD7 GAR1 ACTN4 RBM38 SNRPF SPATA6 LMAN1 ZNF593 ABHD5 KIF4A GPR107 PSME4 BTG3 ALG8 KRIT1 MFAP3L RPL26L1 PTBP1 YKT6 CTNNA1 SLC4A2 CHD1 ZNF83 TAPBPL LAPTM5 RECQL KDELR1 APPL2 DNASE1L1 TNFRSF1A EFNA1 NT5E SLC75A1 TCF7L1 JAM2 PLEKHO2 FBL ETV6 SMARCC1 CDK2AP2 GSTK1 NSD2 TMEM230 SFT2D2 REXO4 PCBP2 GABPA HAT1 STX10 HNRNPF PPP6C LSG1 RARA VMP1 CDK4 EMG1 ARSB PPP2R2A ZFAND6 SCYL2 TMCO1 PYGL CEP55 MTCH2 SEC24A GOLPH3 CKS1B MAP2K3 ATG16L1 AURKA GNAI3 ZNF532 ABCC4 UIMC1 ITGB5 G0S2 CSNK1A1 VAMP5 RPS7 SHC1 UBTD1 ADPGK ATM CTBS SLC2A4RG MAPKAPK2 ASCC2 LDAH PDIA6 PSMD13 RALY EP300 BANF1 NUP98 POLD4 SNRPE CAST XPOT PCDH12 SLC10A3 DYRK2 CD46 ARPC2 IRF7 NKIRAS2 KITLG TRABD ALG6 CYBC1 PRKAB1 TPRKB CADM4 E2F8 CENPB PLS3 DDX39A JMJD6 KIF20A NEDD4 BCCIP SLC39A6 RPN1 NUDT1 DLG5 MRPS16 CREB3L2 RAB8A STX18 MRPL40 NUP155 SSR2 TRMT13 MINPP1 OSTM1 WRN UBFD1 COL6A2 IFT56 TIPIN PPIB NCSTN STYXL1 SIVA1 TGIF2 PRMT3 WIPI1 HS1BP3 C11orf24 TUT7 UGGT1 CBX3 MAGOH TGFB1I1 KIF23

Column: msb201237-s2.xls-Supp_Table_4c-miR-218
Caption: Supplementary TablesSupplementary Tables 1–4, 6
Genes (192): MINAR1 OBI1 MPPED2 DIRAS2 NDRG4 NPY1R PI4K2A STXBP1 MBNL2 NCAN GNAI1 BCL11B SHANK2 RNF220 ADGRB3 GNB1 PRLR PIK3R1 WDR47 GABRB2 HIVEP2 HS3ST2 BAHD1 SOCS7 NBEA GDI1 PCDHA12 RAPGEF2 RIMS3 ADGRL1 SLC17A6 LMO3 PLPPR4 FLRT2 KMT2A NRXN1 MYT1L ARPP19 ATXN2 LDLRAD4 SLC6A1 PPARGC1A GDPD5 PTPA YWHAB MAP1A USP9X PTPRK BSN ATP6V1G2 FBXO41 THTPA RAB6A WIPF2 KIF21B PEX5L DCUN1D1 MAGI2 TMUB2 RIMBP2 DDX6 NRXN3 PPP4R3B SNTB2 HIVEP1 SC5D WDR48 TAC1 RALGPS1 SASH1 NMT2 RABEP1 SIK2 BRINP3 KCND2 GPR85 ZMAT4 DBN1 ABLIM3 FBXO28 GRIA2 SCN1A ELMO1 SKI PPP1R26 RNF103 SRGAP2 PPME1 FBXL2 SGCD TOX3 KIF3C ST18 DLG2 GRIA4 RELN ANKRD27 CTNND2 SPOCK3 UBE3A TANC2 PDE12 PTPRR PCDH8 CCDC6 SV2A UNC13A EPB41L1 MARK1 SCAMP5 KPNA1 HLF RIMS1 GNG3 TRHDE SHTN1 RAPGEF5 ATAT1 ADO DCLK1 PTPRT PRKCD ZMIZ2 ARHGEF12 RAPGEF4 PLCL2 CUL3 UGT8 RPS6KA2 HCFC1 SYT1 HECTD4 GRK3 KALRN PTPRM TCF20 DYNC1LI1 PRKAR2B GAB2 STK38 ARL15 FHOD3 KIT SEMA6B PKP4 ELOVL4 EXTL3 ERC2 ASIC1 WNT2B FRMPD4 ITM2C SNCB ABRAXAS2 SACS SCN2A SMPD3 RIPOR2 FAM20B ARL8B HOOK1 AGAP1 SYNJ1 RNF41 B3GAT1 GPM6A FAM13A ZBTB11 RTN4 LGALSL PFN2 NET1 GRM1 SLC23A2 PTPRA KCNA3 BCL11A PCLO GRIK2 CNTNAP2 THRB FLRT3 MEGF9 SLC1A2 PRKCE UBE2V2 SYT13 PUM1 FCHSD2 RTN3 DBNDD1 GABRB3

Column: msb201237-s2.xls-Supp_Table_4c-REST
Caption: Supplementary TablesSupplementary Tables 1–4, 6
Genes (91): PPA1 DYRK1A LRRK1 SCAMP5 CRAT NOX5 SLC49A3 CAMKV SST SEMA3F PSD DNM3 THEM6 PCNT WNT10B SIRT3 RNF11 DHPS ATP6V0A1 HTR5A BEX1 LRRC75B CA10 OPRL1 NEFH SLC8A2 ARRB1 ATN1 ZNF668 PTPRN ZNF646 BRAP CGRRF1 PIP4K2B PISD TMEM53 ATP6V1B2 GGA1 PIM2 ADD1 ADAM15 KLHL26 SYP WDR82 CRH CRIP2 ADORA2B ANTKMT IBA57 NTRK1 MAPK8IP1 MAPK11 CLSTN1 SLC12A5 GAS6 HRH3 HPCA NRXN2 PAQR4 PTPA INA FBXL15 TMEM9B GDAP1L1 P2RX1 L1CAM CALM1 PLEKHB2 PDP1 RUNDC3A ZNF335 MYRF GPR6 TECPR2 ISCU VGF SART3 RPH3A RPS6KA4 KCNK12 SLC6A12 CDK5R1 STIM1 MTHFD2L MMP24 STMN3 EGR3 TRAP1 APLP1 SEC14L5 GRM8

Column: msb201237-s2.xls-Supp_Table_4c-miR-34
Caption: Supplementary TablesSupplementary Tables 1–4, 6
Genes (122): BCL11B SYNJ1 RAP1GDS1 SLC35G2 PTPRD GREM2 LHX2 AKAP6 SCN2B RPS6KA4 PTPRM CDH9 MAP1A RNF128 DGCR2 PID1 CDK6 DDX17 MLLT3 EFNB3 ZER1 RNF41 NR4A2 EPHA4 MAP2K1 MPP2 MPPED2 PRKAA2 DCX CNTNAP1 SLC25A44 PDZRN3 NRXN2 ANK2 CPLX2 GRM7 RALGDS PKIA PEA15 CERS6 VAMP2 PRKACB SYT1 RIMS3 RNF44 LGI1 ADGRG2 ATG9A BEST1 PACS1 DGAT1 PPP1R11 MAPT ASIC2 SIDT1 SLCO3A1 PLPPR2 NPTX1 ABR SGSM2 ARID4A RTF1 RAB11FIP4 UBP1 TMEM184B LIMD2 TOX CBFA2T3 SPTBN2 MTMR4 SATB1 CAMSAP1 CA7 CRY2 PNOC WSCD2 NEUROD2 SCN2A TTC19 DGKZ PKP4 CAMTA1 PLCB1 SNX15 DOCK3 ZC3H4 SYN2 GDAP1L1 SLC30A3 ABCD1 CNTNAP2 CAPN6 PPP1R16B CACNB3 ACTR1A ALCAM TANC2 ANK3 CNTN2 RELN WASF1 CELF3 MYRIP GRK6 ABCF3 GPR22 RNF34 CACNB1 AHCYL2 CA10 ASB1 ARHGAP26 ALDOA NRIP3 RALGPS1 FBXO41 XYLT1 CTNND2 ADGRL1 SCN1A FOXJ2 DIXDC1

Column: msb201237-s2.xls-Supp_Table_4c-TFDP2
Caption: Supplementary TablesSupplementary Tables 1–4, 6
Genes (406): NFIL3 ATP6V0E1 NUCLEOLIN MCM5 MYB ACSF2 THBS1 TACC3 POLR1E PRR14 IRS2 DHX15 CDC6 MANF EIF4E2 ANP32B NUP107 SMC6 IGF1R KLHL7 PXDC1 SNX5 RNF130 CTNNA1 CCN1 ANP32E HS1BP3 COMMD4 GMNN TOR4A NBEAL2 TMEM109 POLR3E CBX3 RELB SLC2A4RG STEAP3 TICAM2 YEATS4 MTHFD1 RPL7A SLC39A1 DDB2 TRAM1 SYNE2 NUSAP1 P4HA1 COQ2 POLA1 PAXBP1 AATF KIF18A DAZAP1 SRSF2 JADE1 POLE DBF4 ERBIN PLCB3 TEAD1 PCNA HELLS B4GALT4 HMGN1 CD47 CDC25A RPA2 TIGAR NUP50 IDE AZIN1 KPNB1 PTPN12 GOLGA4 NIPBL SNX24 ANXA4 CREBZF ARHGAP19 ZMIZ1 BACH1 MINDY2 TP53 SLC22A4 FIRRM SIVA1 FBXL12 IFT25 PGPEP1 CDK2AP2 ALG8 EXO1 SNAI1 ARGLU1 NOTCH3 LMNB1 POLR3D LRRC59 SPRY2 MAN2A1 LYPLA1 RPS6KB1 EP300 H2BC12 CPEB3 CLK3 MCM6 CHAF1A NASP PMP22 FKBP14 DTL TMX1 ARHGAP5 EFNB2 AUP1 SNRPF DNMT1 TFAM IFT81 TMEM243 GLCE MOSPD1 P3H4 METTL18 ODC1 MCM3 SRSF1 SERPINB6 ZIC1 WEE1 RASSF1 ADAM9 CAV1 PRKDC GID8 YTHDC1 CENPQ PLSCR1 MEX3C MAN1B1 MAN1C1 AGFG1 PLXND1 YBX1 TDG RBBP4 NAB1 SGK3 DSN1 ZFP36L2 TEAD4 TRIM28 RNF216 LHFPL2 PABPC1 EGR1 PSMB2 NFYA CDC45 ASXL2 SLC4A2 TFDP1 MCM10 CHST2 FKBP9 HOXA10 BLM ZXDC IFT57 LGTN GPN3 ZNF212 CHEK2 SRPRA C1orf174 TLE3 MCM7 MEX3D C11orf24 GCLM ELF4 SCO2 VGLL4 CREB5 DUSP1 AIDA HAUS2 ETFA TLCD3A EZH2 RPA1 KIN DRC9 N4BP1 PXMP2 FMO4 DNMBP SSR4 JUNB UBE2J1 NFATC2IP HLCS ANKHD1 SLC1A5 EMG1 RCAN1 E2F8 METRN GOLPH3L RBL1 ZNF140 SERBP1 SLC25A37 E2F3 NDC80 KIF15 NUP155 BUB3 UFD1 DONSON HNRNPK SMC3 MAPK7 ACAA2 ZNF430 ATAD2 DAG1 EEF1D NRBF2 HES1 PPM1G HSPG2 RAB5IF BTG3 CANX RGS16 CALHM2 NT5DC2 ABCD3 CCNB1 BHLHE41 SHMT2 NOD1 OIP5 MRPS16 HNRNPA1 PPP2R5C H2AZ2 CDT1 CLPX CHPF TXNDC5 LRRC42 LSM7 SLC35D1 TBXAS1 IL4R TEFM NUBP1 THOC6 SMC1A KIF18B NADK SLC3A2 PIM1 MORC2 MCM4 POLA2 ZWINT TIPIN USP39 KDELR1 ELL2 HNRNPH1 SSR3 GINS1 FYN DESI1 FNBP1L OXA1L OLFML3 CDKN1A MCM2 DDX39A APOC1 AHCY FOXM1 WDR5B NRP1 VAMP5 CCNE2 RAE1 RPN2 AURKA UBE2D1 FKBP10 HNRNPA2B1 TASOR PLPP1 TMEM38B SLC61A1 OSTM1 DPP3 CENPU HDLBP EOGT ENO1 NAP1L1 H2AZ1 GGH GINS3 MDK FADD CASP8AP2 CEBPG TMEM106C DUSP6 METTL4 CCND1 GBE1 TRNAU1AP NUP205 GPNMB LGALS1 SS18 ABCF2 CAPRIN1 ZNF267 GLUL UCK2 RDX RMI1 RSU1 NUP54 DHX9 DOK1 NIPSNAP2 EHD4 MCM9 COL1A1 TROAP PBK CEP83 IGFBP3 SLC38A10 HNRNPU PPP2R5A CBR3 TMEM59 MIS12 NAT9 FGF22 ZCCHC8 ONECUT2 APEX2 POU3F2 ARID5A ACTN4 GSPT1 UBFD1 CEP112 SERF2 TSR1 SP3 PGD TGFB1 CHSY1 SFMBT1 ZNF468 SF3A2 RFC5 KANK2 BRD7 H2AC11 SOCS3 CPNE1 HMGA2 SPHK1 NSMCE4A MAT2A EXT2 PPP6C PSMD13 NFYC SCAF11 PBX3 ANGPTL2 CTNNAL1 GLT8D1 UNG ZCCHC10 HNRNPAB RRM2 E2F5 SFT2D2 SRRM1 USP8 CEP170 GSTK1 ASL MSH6 DARS2 DERL2 KLF12 MCUR1

Column: msb201237-s2.xls-Supp_Table_4c-miR-15
Caption: Supplementary TablesSupplementary Tables 1–4, 6
Genes (229): VPS37C PPRC1 ATF7IP2 SRPK1 LY6E HIPK2 RUBCN MNT CDK17 HECTD4 ESRRG BACE1 GGA3 DIXDC1 AHCYL2 LRP6 TRIM2 WIPI2 PPP1R12B TRIM36 COPS7A USP25 INPP5J CCND2 PCDHA12 KIF5C DRD1 UNC13A MOB4 STXBP1 SLC13A3 TET3 PIK3R1 GRM7 PCMT1 PLXNA2 GLS2 PTPRR STX1A KLC2 ACTR1A ZER1 CCDC28A PISD PLEKHA5 KIF1B IPPK BCL7A HOXC11 ADGRB1 SH3GL2 SYNE1 ACSBG1 SEMA3D FCHSD2 PEX5 ZNF423 GLUD1 PRDM4 SUMO3 ITPR1 EZH1 GAREM1 ERC2 PNPLA6 CDC37L1 CPSF7 SPEN RAB4B CX3CL1 MAP2K1 ENSA NSG1 UBAP1 CAMKV PHACTR2 MTMR4 LUZP1 MMD WASL MAP2K4 KLHL26 RTF1 RUNX1T1 WNT7A DHDDS C11orf68 KIF5A CAMSAP2 ADGRL1 ACVR2A EGLN2 BCR CDC27 CNTNAP1 IL1RAPL1 SMAD7 ABCG4 MBP KLHL2 LRRN3 ANO3 CYP26B1 FBXW7 RAB11FIP2 SYNJ1 VAMP1 KCNAB1 ARL3 TSPAN5 GRIN1 USP14 WBP11 C1orf21 CBFA2T3 RBFOX2 YOD1 CAMSAP1 SLC4A4 PPP2R1A TMEM74B ZC2HC1A EYA1 PID1 VAV2 SLC24A3 RELN AKAP11 HOXD1 DNAH6 DYNC1I1 ABCC5 RNF41 CHD5 PLEKHA1 MAP3K4 WIF1 ZKSCAN1 AKT3 TFAP4 APP SOBP DCLK1 GABRA1 CHAC1 PTPRD MYT1L WDTC1 MRAS VAPB TLE4 PDAP1 SCN8A HTR4 RETREG2 TPPP3 ACVR2B CDK5R1 CAPN6 PAFAH1B1 ENTREP2 ASH1L BAG5 PITPNA SLC9A6 PCDH9 ADGRL2 CSRNP2 SPAG7 ARL2 SIAH1 LRP1B DMTN FBXO21 USP2 PPP3CB SETD3 ELMO2 PAK5 PCDH17 TLL1 BDNF KLHL18 PIAS1 RNF43 BCL2L2 CYLD MAPK3 SIDT1 OMG EDA PRKACA TBPL1 PTPN3 PHLPP2 SCN2A RANBP3 WWC1 YWHAH NCS1 FSD1 SESN1 PPFIA3 MAP7 CDC42EP2 ATXN2 MFN2 HIRA UBE2Q1 MICU1 RNF111 ARFGAP2 TMCC1 U2SURP TGFBR3 HIGD1A ANK2 CLOCK CUL2 ATP2B2 ARHGEF9 CLASRP WDR47 SYNDIG1 SNTB2 SPTBN2 OCRL CALM1 RAPGEF2

Column: msb201237-s2.xls-Supp_Table_4c-miR-153
Caption: Supplementary TablesSupplementary Tables 1–4, 6
Genes (145): PPARGC1A RAB11FIP2 SRPK1 ADAMTS8 RABGAP1 EFNA3 SPTBN4 SCN3A NUP58 IL12B ILRUN PPP1R12B FAM168B HECW1 SH3GL2 TENT4A SNAP25 AKAP6 PPP3CA PCLO TESK2 SNCA MEF2C CRMP1 APP PCDHA12 KCNMB2 FAM171A1 STXBP5L SPTBN1 LAMP5 GPHN GRB2 SYN2 PCDH8 NPTN ATP8A1 CAMK2G LARP1 BSN NR3C2 DMD RYR2 CARMIL1 EPHA4 ELAVL2 FAM168A BMAL1 ADD1 SYT1 FMR1 SCN5A ITPR1 APC ZZEF1 SEMA4G SSBP3 SUN2 UNKL ACVR2A ZNF592 SYNJ1 RCAN2 CAMKK2 DOC2A NEUROD2 CDK19 ACVR1B NBEA PIK3R1 PIP5K1C CCSER2 CYFIP2 PTPRD ATG5 DMXL2 ATP2B4 ARID4A SPHK2 KLF13 KCNB1 NRGN DYNLT3 TET3 ARPP19 PLPPR4 SATB1 RABL3 SBNO2 LDOC1 GRIK2 NEUROD6 AMPH CCND2 PLCB1 SYN1 ANO3 GAREM1 EFHD2 MAGI1 PRDM2 TPCN1 RTN4 ATP2C1 WIPF2 KCNA6 ATRNL1 UBE2W SLC9A6 IQCK KLHL3 SLC4A4 PLEKHA6 SLC30A3 NCAM1 ROCK2 FLRT2 ZFPM2 C9orf40 ME1 TAGLN3 DLGAP2 HSP90AB1 AKT3 NMT2 CLTC SLC1A2 MPPED2 RASA1 BCL11A AUTS2 DLG2 ZFYVE9 SLC38A1 VAMP2 XYLT1 AKAP5 SOCS5 UXS1 KLF5 WDR47 CUX2 RYR3 DOT1L ZCCHC2

Column: msb201237-s2.xls-Supp_Table_4c-NKX2-5
Caption: Supplementary TablesSupplementary Tables 1–4, 6
Genes (578): OSMR WRN CD63 CTSV TBXAS1 IL10RB APH1A ATP10D NDRG1 SLC75A1 APOBEC3B FAS GPC4 GALNT10 EMC7 GCC1 PDCD5 C1S JADE2 MSX1 CYB5R4 XPO1 IDH1 NT5E MANF CSF1R MCFD2 ADM BUD31 PTBP1 CAPG ZEB1 IFITM2 TMEM230 PRR16 RNF38 PARP3 ITSN1 PDLIM1 FOXF1 SAP30L GUSB CHST12 PLAT SRSF9 BCL10 SERPINA3 WIPF1 RPL6 LOX AURKA YES1 TMEM87A NOL3 MAF HAS2 CBFB MCM6 SLC38A10 POLD4 ST6GALNAC2 GTF2E2 TMEM50B TP53I3 F3 STK17B SPDL1 FPGT PARP4 TRAF1 DR1 BNIP2 WIPI1 WDR43 RBPMS LTBR HNRNPAB GLTP FNDC3B NMI SNRPE ASCC3 RHOG DENND1A EIF4A1 GINS3 PFN1 HMGCL NCBP2 CD14 COL6A1 CREM TRAM1 GMNN MAP3K7 LSM7 REEP4 TUT7 FJX1 SLC15A3 TPR EML3 SAR1A MOSPD1 CCND1 CBLB SLFN12 TRIM5 CENPA RBMS1 RAI14 ZNF266 DNAJB1 TMBIM6 RNF4 TMEM45A NCAPD2 IER2 HELLS GNG5 ILK SHC1 TMEM243 NUP85 GCLM MLEC VGLL4 FST CHUK OSBPL3 GADD45B SGSH ATP6V0E1 FERMT1 PGAP6 POLR3D NUP93 GSDME ZNF227 PSME2 HK2 TMCO1 SPRY4 LAMC1 UEVLD IL6 MAGOH CORO1B GMPPA GPN1 NFIL3 S100A2 P4HA1 SEC11A MBTD1 TM9SF4 NBPF1 TMEM208 MTF1 ELOVL6 FDXR SLC3A2 RPLP1 ZZZ3 WEE1 RUVBL1 KIF23 MYLK RAP1B LAMB2 TRIM34 DDIT3 PRKAR2A CREB3L2 RPA1 RPS19 PHLDA1 CIITA SNX6 NECTIN2 FHOD1 TPRKB PTPN12 PRKD2 SEC24A LSM5 NRIP1 TRIM24 NXT1 MGAT1 MBD3 RAC2 IFIT3 SNRPG ITGAV C11orf24 ACO1 HOXA10 UGDH NOC3L ELF4 DYRK3 RMDN1 FNBP4 MYH9 ENTR1 ARPC1B CHD4 MAN2A1 TASOR2 PDIA5 TIGAR TMBIM4 ARHGAP45 OIP5 PAPSS2 TNC PIGN SMC2 INTS12 RAB29 CHFR RPL18 EAF2 RETSAT CSNK1D TOP2A DNASE2 TRIB3 HMBS MORC3 LSG1 VAMP4 IL32 DDX19B BAX ABCA1 BCL3 CTNNBL1 TPM2 ODR4 VEZF1 PDGFRB MCAM SERTAD2 CIB1 PRCC TSN RCAN1 SNRPB MSANTD2 AEBP1 CD164 CALHM2 PSENEN SPCS3 SLC52A2 YBX3 MYD88 NUFIP1 DDIT4 RCOR1 PROS1 MGAT4B PLXNB2 PLAUR CCNE1 ZNF107 PPP1CA CALCOCO2 SH3BGRL3 ISG20 CDK5RAP3 HNMT CCNT2 RB1 KIF20A INTS6 UGGT1 CORO1C ACTA2 LRIG1 PRPF3 ITGA6 KDM3A IL4R ZXDC NIBAN1 MMP2 TM9SF1 PRKAA1 GEMIN6 MAFF POLE3 TRIM14 IL15RA ARPC2 ENOSF1 IL13RA1 MACF1 TWIST1 SPTLC1 PICALM IRAK4 DNPEP FUCA1 PRDX6 MTMR14 CPT2 SOX2 ZNF20 CKS1B SCAMP2 SMARCAL1 ESRRA IMPDH2 TRAFD1 ADORA3 TGFB1I1 CSNK1A1 CASP8 CANX CNN2 ATAD2B LGMN PLAGL1 NUSAP1 SLC4A2 PKD2 BMP2K WDR26 MRM2 GPNMB NAGK KPNA4 SORD TRIM21 ORAI3 VAMP5 ATF1 PLXNA3 SRP72 NFIC NUP205 ETV1 SMCHD1 ZPR1 MRPL17 RRAS BACH1 SELL SDC1 ANP32B MDFIC GLB1 HMGA2 HMGA1 TDP1 COL1A1 ITGA7 ERAP2 IFI6 VMP1 BTG1 ELOVL1 WDR73 ERAP1 WDR1 TSPAN6 DCTN4 GNAI2 ARF6 SLC25A13 RPA2 SERBP1 RFWD3 CHD7 CD68 AAMDC CLCF1 ANXA4 SEC61G GSPT1 ROR1 NUP62 MUC1 DEGS1 MAPKAPK2 LRP10 RPS16 ICAM1 DPY19L4 TAPBPL RAB7A TTC27 GLRX EDEM2 BPNT2 EIF6 GTF2A2 MCL1 OAS3 PILRA CHSY1 SCYL2 RBCK1 DDX18 WWTR1 G6PC3 CAAP1 CTSO MCM7 PSMB10 CLPB PSMA7 LDHA ABHD2 IER5 CHTOP IL18 RACGAP1 MITF LYSET PHC2 MX2 IPO4 DARS1 CAT WLS P4HA2 DDX21 ESPL1 PXN RGS19 CLN3 CCN1 DCTN5 NIP7 S100A6 NAT1 PCDHGC3 UBTD1 CMTM6 STC2 PTCH1 APOL3 IGFBP7 HSP90B1 NUDT1 SRPX2 HRH1 MIF HDAC3 PLEKHF2 ADAM10 OXSR1 MDK TES FZD2 AHCY METTL1 ARID5A RFX7 SSR3 TMEM43 AGO2 CCNG1 MT2A ARID4B EEF1AKMT3 HDAC1 RRP15 CAP1 BAZ1A CDC25B SYPL1 MCM5 SSR4 STX10 ENG NIPBL HAT1 RGS17 CAPZB TXLNA STAU1 TOR1AIP1 GBP2 ORMDL2 MCUB SOX12 ZFAND3 TRA2B RESF1 IRF7 MKI67 MAT2A NCKAP1L ZMYM1 MYC ARHGAP17 RPS3 RACK1 NQO1 S100A4 HOXA1 RFC4 IFI35 TULP3 PLXND1 HNRNPF KANK2 LPP E2F5 GTF2H3 APOL6 SLC25A24 UBE2E1 NRP1 CDK4 NFKB1 SFPQ ADAMTS1 CPSF6 BTF3 CD59 GSR SMU1 RRAGC ADGRE2 PLOD2 TTC31 GYPC DNAJC22 TGFBR1 SDHC H1-2 IFT81 HSPE1 TRIM38 DUSP4 RSU1 AGA DUSP10 DPYD LIMA1 VAT1 CAST BCL6 NES PCSK5 BANF1 EIF2B1 PALM2AKAP2 CPSF4 BAG2 PCDH12 GPATCH2L BHLHE41 IFI30 TAF1A ZDHHC18 PGLS TAGLN2 PCNA EFNB2 PTPN2 CHST11 IFNGR1 EGR2 GNL2 SUCO RAMP1 SIVA1 DTL TGFB1 EIF5A DLG1
